Paper: PMC12137806
Gene lists read by software from the paper's tables and supplementary files (Rummagene). Names were converted to human gene symbols, whatever the organism studied; row order is not kept.

Column: 41598_2025_Article_4230.nxml-Table_1-No_1
Genes (8): RPS19 RPS16 RPS17 RPS13 RPS18 RPS21 RPS15 RPS20
